Source: Rummagene, which extracts columns of genes from supplementary tables. Genes are given as human symbols even where the study used another organism, and not in the table's order.

Genes (5): GAPDH EMX1 VSIR HBG2 CTNNB1
Column: 41467_2025_57154_MOESM4_ESM.xlsx-Fig_2-c

Paper: PMC11871365
